Gene lists read by software from the paper's tables and supplementary files (Rummagene). Names were converted to human gene symbols, whatever the organism studied; row order is not kept.

Genes (114): NOP16, ADRM1, CYC1, EIF5A, HNRNPAB, EIF3B, MROH6, YWHAZ, PPP1R14B, DPP3, SRM, ZC3H3, COMMD5, EXOSC4, PLK1, YDJC, TSPO, PPM1G, SCRIB, RRP1, SLC39A4, PSMA7, DPH2, TPD52L2, IQANK1, SNRPB, JPT1, ZNF598, ZNF707, ZFTRAF1, PKMYT1, UBE2C, LRRC14, AURKA, NUTF2, RCC1, ELOC, EIF2S2, HSF1, ATAD3A, SACK1H, ENY2, WDR4, STIP1, HGH1, GFUS, BOLA2B, CCDC86, MRPL13, RRS1, TIGD5, TONSL, RBIS, BCL2L12, CPSF1, BOP1, RUVBL2, IMP4, GPAA1, ZNF593, ARHGAP39, TOMM40, SHARPIN, NUDCD1, BOLA2, ADCK5, RCE1, BRMS1, FASTKD4, POP1, NCLN, PPP4C, THEM6, R3HDM4, DSCC1, POLR1G, MRPL12, IMPDH1, C1orf159, PUS1, PUF60, MAF1, TOP1MT, RECQL4, MROH1, MRTO4, IRAK1, NOC2L, DGAT1, C8orf76, EIF6, DCAF13, PUSL1, CDC20, PGAM5, SLC25A39, ESRP1, MRGBP, EBNA1BP2, RPL8, MTERF3, B4GALT2, FBXL6, PMM2, ZDHHC12, POC1A, CFL1, RPUSD1, KPNA2, ZNF706, MRPL15, GTPBP4, PYCR3, AUP1
Column: 12935_2021_2432_MOESM2_ESM.docx-0-Table_S2_114_genes_highly_correlated_with_SLC52A2_expression_using_GEPIA2_R_0_4
Caption: To further explore the role of SLC5**2**  Additional file 2: Table S2. 114 genes highly correlated with SLC52A2 expression using GEPIA2 (R > 0.4)

Paper: PMC8739691
